Paper: PMC4326538
Source: Rummagene, which extracts columns of genes from supplementary tables. Genes are given as human symbols even where the study used another organism, and not in the table's order.

Column: NIHMS634111-supplement-supp_table.xls-table_VF_0_05-Unnamed_4
Caption: others were observed only in all or in selected metastatic lesions (Fig. 3a and **Supplementary Table**)
Genes (8): ATM, BRCA1, BRCA2, ESR1, JAK1, MEN1, PIK3CA, PTEN
